Paper: PMC8684645
Gene lists read by software from the paper's tables and supplementary files (Rummagene). Names were converted to human gene symbols, whatever the organism studied; row order is not kept.

Column: 12935_2021_Article_2400.nxml--Surface_marker
Caption: Clintrials.gov to evaluate the safety and efficacy of CAR-NK cells in cancer patients (Table **5**)  CAR-NK cells in clinical trialsHaploidentical PB-NKCD19CD7CD19/CD22CD33CD22BCMAPB-NKHER2–ROBO1MesothelinPSMAMUCI
Genes (6): NGFR, ABCB5, CD19, DPP4, CD44, PROM1

Column: 12935_2021_Article_2400.nxml--Origin_of_NK_cell
Genes (8): FOLH1, ROBO1, ERBB2, CD19, CD33, CD7, TNFRSF17, CD22
